Gene lists read by software from the paper's tables and supplementary files (Rummagene). Names were converted to human gene symbols, whatever the organism studied; row order is not kept.

Genes (22): DIO2, F9, ATP5PF, SLC10A4, C5, F3, C2, F2, C4A, C7, C6, C3, DIO3, C9, F10, F5, F11, TWF1, F8, F7, C12orf57, SEMA4D
Column: elife-80387.nxml--Compound; elife-80387-fig2-data1.docx-0-2
Caption: from Ambinter, and had purity >97% (compound IDs and supplier codes are provided in **Appendix 5—table 3**)  Supplier list and compound IDs of the 40 tested moleculesF1F2F3F4F5F6F7F8F9F10F11C1C2C3C4C5C6C7C8C9C10C11C12A1A2A3A4A5A6A7A8P1P2P3P4P5D1D2D3D4

Paper: PMC9928419
